Paper: PMC5832640
Gene lists read by software from the paper's tables and supplementary files (Rummagene). Names were converted to human gene symbols, whatever the organism studied; row order is not kept.

Column: mmc4.docx-2-Gene
Caption: Supplementary material 4
Genes (6): F8, KLKB1, PLG, SERPINE1, TF, TFPI
